Paper: PMC6247769
Source: Rummagene, which extracts columns of genes from supplementary tables. Genes are given as human symbols even where the study used another organism, and not in the table's order.

Column: 13073_2018_595_MOESM2_ESM.xlsx-CS_design_targeted_regions-GENE
Caption: Supplemental methods. In brief, mPC patients were recruited in an all-comer cohort (n = **2**)  Table S1. Detailed overview of the capture designs and targeted regions. (XLSX 974 kb)
Genes (700): ABCB1, ABCC2, ABCC4, ABCC9, ABCG2, ABL1, ABL2, ABLIM2, ABRAXAS1, ACO1, ACTL6A, ACTL6B, ACVR1B, ACVR2A, ADGRA2, ADGRD1, ADNP, AFF2, AGAP6, AJUBA, AKT1, AKT2, AKT3, ALB, ALK, ALKBH6, ALPK2, AMER1, ANK3, ANKRD24, APC, AR, ARAF, ARFRP1, ARHGAP35, ARID1A, ARID1B, ARID2, ARID5B, ASCL4, ASXL1, ATM, ATR, ATRX, AURKA, AURKB, AXIN1, AXIN2, AXL, AZGP1, B2M, BABAM2, BAP1, BARD1, BAZ2B, BBC3, BCL11A, BCL11B, BCL2, BCL2L1, BCL2L2, BCL6, BCL7A, BCL7B, BCL7C, BCLAF1, BCOR, BCORL1, BHMT2, BICRA, BLM, BMPR1A, BPTF, BRAF, BRCA1, BRCA2, BRD3, BRD8, BRD9, BRINP3, BRIP1, BTK, BUB1B, C3orf70, CACNA1E, CAP2, CARD11, CASP8, CBFB, CBL, CBX7, CCDC120, CCDC6, CCN6, CCND1, CCND2, CCND3, CCNE1, CD1D, CD70, CD79A, CD79B, CDC27, CDC73, CDH1, CDH10, CDH18, CDK12, CDK4, CDK6, CDK8, CDKN1A, CDKN1B, CDKN1C, CDKN2A, CDKN2B, CDKN2C, CEBPA, CEP57, CEP76, CHD4, CHD8, CHEK1, CHEK2, CIC, CNBD1, COL12A1, COL1A2, COL5A1, COL5A3, COL6A3, COL7A1, CREBBP, CRKL, CRLF2, CSF1R, CSMD3, CTCF, CTIF, CTNNA1, CTNNA2, CTNNB1, CUL3, CUL4B, CUX1, CYLD, CYP1A1, CYP1A2, CYP1B1, CYP2A6, CYP2B6, CYP2C19, CYP2C8, CYP2C9, CYP2D6, CYP2E1, CYP3A4, CYP3A5, DAXX, DCAF8L2, DDB2, DDR2, DDX3X, DDX5, DIAPH1, DICER1, DIS3, DIS3L2, DMC1, DNAH11, DNAH2, DNAH3, DNAH5, DNAH9, DNER, DNMT1, DNMT3A, DNMT3B, DOT1L, DPF1, DPF2, DPF3, DPYD, DRD5, EDNRB, EGFLAM, EGFR, EIF2S2, ELF3, ELOC, EME1, EME2, EMSY, EP300, EPCAM, EPHA2, EPHA3, EPHA5, EPHB1, EPHB6, ERBB2, ERBB3, ERBB4, ERCC2, ERCC3, ERCC4, ERCC5, ERG, ERRFI1, ESR1, ESR2, ETV6, EXT1, EXT2, EZH1, EZH2, EZR, FANCA, FANCB, FANCC, FANCD2, FANCE, FANCF, FANCG, FANCI, FANCL, FANCM, FAT1, FAT3, FBXW7, FCGR2A, FCGR3A, FGF10, FGF14, FGF19, FGF23, FGF3, FGF4, FGF6, FGFR1, FGFR2, FGFR3, FGFR4, FH, FHIT, FKBP9, FLCN, FLG, FLT1, FLT3, FLT4, FOXA1, FOXL2, FOXP1, FOXQ1, FRG1, FRMD7, FSCB, FSTL5, FUBP1, FZD3, GABRA6, GALNT12, GATA1, GATA2, GATA3, GEN1, GID4, GNA11, GNA13, GNAQ, GNAS, GNPTAB, GOPC, GOT1, GPC3, GPC6, GPS2, GREM1, GRIN2A, GSK3B, GSTM1, GSTP1, GSTT1, GUCY1A2, GUSB, GXYLT1, H1-4, H2AX, H3-3A, H3C2, H4C2, H4C5, HBE1, HBG2, HGF, HLA-A, HNF1A, HNRNPK, HOXB13, HRAS, HRNR, HSP90AA1, HUS1, IDH1, IDH2, IGF1R, IGSF10, IKBKE, IKZF1, IL7R, ING1, INHBA, INPPL1, INTS12, IPO7, IRF4, IRF6, IRS2, ITGA2, ITPA, ITPKB, JAK1, JAK2, JAK3, JUN, KAT6A, KDM5A, KDM5C, KDM6A, KDR, KEAP1, KEL, KIF5A, KIT, KLF4, KLHL6, KLHL8, KMT2A, KMT2B, KMT2C, KMT2E, KRAS, KRTAP4-11, LAMA2, LAMA4, LAMC1, LCTL, LIG1, LRP1B, LRP2, LZTR1, MAN1B1, MAP2K1, MAP2K2, MAP2K4, MAP3K1, MAP3K13, MAP3K21, MAP4K3, MAP7, MAX, MBD1, MCL1, MDC1, MDM2, MDM4, MED12, MED23, MEF2B, MEN1, MET, MGA, MICAL2, MIER3, MITF, MLH1, MLH3, MORC4, MPL, MPO, MRE11, MSH2, MSH3, MSH6, MT-ATP6, MT-ATP8, MT-CO1, MT-CO2, MT-CO3, MT-CYB, MT-ND1, MT-ND2, MT-ND3, MT-ND4, MT-ND4L, MT-ND5, MT-ND6, MTHFR, MTOR, MTUS2, MUC17, MUS81, MUTYH, MXRA5, MYB, MYC, MYCL, MYCN, MYD88, MYH11, MYH2, MYH3, MYH4, MYO15A, MYO1B, MYO3A, MYO5A, MYO5B, MYOCD, NABP1, NABP2, NAT1, NAT2, NBN, NBPF1, NCOR1, NF1, NF2, NFE2L2, NFKBIA, NIPA2, NKX2-1, NLRP2, NLRP5, NOTCH1, NOTCH2, NOTCH3, NOTCH4, NPM1, NQO1, NRAS, NRP2, NSD1, NTN4, NTRK1, NTRK2, NTRK3, NUP210L, NUP93, OR10H3, OR1S2, OR2T35, OR4A16, OR52N1, OR5L1, OTOP1, OTUD7A, PAK3, PALB2, PALLD, PAX5, PBRM1, PCBP1, PCDH15, PCDH18, PCNA, PDGFRA, PDGFRB, PDK1, PDPK1, PDSS2, PHF10, PHF6, PHOX2B, PIK3CA, PIK3CG, PIK3R1, PIK3R2, PKD1L2, PMAIP1, PMS1, PMS2, POLD1, POLD2, POLD3, POLD4, POLE, POU2AF1, POU2F2, PPM1D, PPP1R3A, PPP2R1A, PPP6C, PRDM1, PRF1, PRKAR1A, PRKDC, PTCH1, PTEN, PTK2B, PTPN11, PTPN12, PTPN22, PTPRD, PXDN, PYHIN1, QKI, RAB40A, RAC1, RAD1, RAD17, RAD21, RAD50, RAD51, RAD51C, RAD51D, RAD9A, RAF1, RARA, RASA1, RB1, RBBP8, RBM10, REL, RET, RHBDF2, RHEB, RHOA, RICTOR, RIT1, RNF43, ROS1, RPA1, RPA2, RPA3, RPL22, RPL5, RPS15, RPS2, RPTOR, RSBN1L, RTEL1, RUNX1, RUNX1T1, RXRA, SACS, SBDS, SCG2, SCN11A, SCN9A, SDHAF2, SDHB, SDHC, SDHD, SELP, SEMA3C, SEPTIN9, SERPINB13, SETBP1, SETD2, SETDB1, SF3B1, SFPQ, SGK1, SH2B3, SH3GL1, SIGLEC1, SIRT4, SLC15A2, SLC19A1, SLC1A3, SLC1A6, SLC22A1, SLC22A2, SLC22A6, SLC26A3, SLC44A3, SLC4A5, SLCO1B1, SLCO1B3, SLCO2B1, SLX1A, SLX4, SMAD2, SMAD3, SMAD4, SMARCA2, SMARCA4, SMARCB1, SMARCC1, SMARCC2, SMARCD1, SMARCD2, SMARCD3, SMARCE1, SMC1A, SMC3, SMO, SNX25, SOCS1, SOD2, SOS1, SOX10, SOX17, SOX2, SOX9, SPEN, SPOP, SPTA1, SRC, SRSF2, SS18, ST6GAL2, STAG2, STAT3, STAT4, STK11, STN1, STX2, SUFU, SULT1A1, SYNE3, SZRD1, TAP1, TBC1D12, TBL1XR1, TBX3, TCERG1, TCF4, TCF7L2, TCHH, TCP11L2, TDRD10, TENT4B, TENT5C, TERT, TET1, TET2, TEX15, TGFBR2, THSD7B, TIAM1, TMEM127, TNFAIP3, TNFRSF14, TNR, TOP1, TP53, TP53BP1, TP63, TPMT, TPO, TPX2, TRAF3, TRAF7, TREX1, TRIM23, TSC1, TSC2, TSHR, TTLL9, TXNDC8, TYMS, U2AF1, UBE2N, UBR3, UGT1A1, UGT2B15, UGT2B17, UGT2B7, UMPS, USH2A, USP25, VHL, WAS, WASF3, WHR1, WRN, WT1, WWP1, XIRP2, XPA, XPC, XPO1, XRCC2, XRCC3, ZFHX3, ZIC3, ZNF217, ZNF226, ZNF471, ZNF595, ZNF620, ZNF668, ZNF679, ZNF703, ZNF750, ZNF770, ZRANB3

Column: 13073_2018_595_MOESM2_ESM.xlsx-CC_design_targeted_regions-GENE; 13073_2018_595_MOESM2_ESM.xlsx-CD_design_targeted_regions-GENE
Caption: Supplemental methods. In brief, mPC patients were recruited in an all-comer cohort (n = **2**)  Table S1. Detailed overview of the capture designs and targeted regions. (XLSX 974 kb)
Genes (109): ABCC10, ACADS, AFF2, AKT1, ALK, APC, APOBR, AR, ARID1A, ARIH1, ATM, BAG4, BRAF, C3orf70, CANT1, CCT8, CDH1, CDKN1B, CDKN2A, CEP63, CFAP20, CLEC14A, CNOT9, CSPG5, CTCF, CTNNB1, CYP4A11, DCAF13, DDR2, DHRS4, DNAJB1, DTD2, DUSP16, EGFR, EP300, ERBB2, ERBB3, ESR1, FANCG, FBXW7, FGFR2, FGFR3, FOXA1, FZD10, GATA3, GNAQ, GNAS, GPRIN2, HOOK2, HOXB2, HRAS, HSD11B1, IDH1, INPPL1, KAT8, KCNJ12, KRAS, LRP1, LRP5, MAP2K1, MAP3K1, MED12, MET, MTOR, MYO18A, NFE2L2, NHS, NKX3-1, NRAS, NT5C3A, NUP93, PCMTD1, PIK3CA, PIK3R1, PLCB3, POLE, POM121, PPP2R1A, PROCR, PTEN, PTN, RARA, RB1, RELCH, RHOA, RIMS1, RIMS2, RRAS2, RSBN1L, RTKN2, RUNX1, S100A8, SF3B1, SLC4A11, SMAD2, SMAD4, SPOP, STAT3, TBL1XR1, TBX3, TMEM131, TMEM147, TP53, TSC22D2, TUBGCP4, TUBGCP6, WDR73, XPO1, ZMYM3

Column: 13073_2018_595_MOESM2_ESM.xlsx-CB_design_targeted_regions-GENE
Caption: Supplemental methods. In brief, mPC patients were recruited in an all-comer cohort (n = **2**)  Table S1. Detailed overview of the capture designs and targeted regions. (XLSX 974 kb)
Genes (303): ABCC10, ABTB3, ACADS, ACP6, ACSBG2, ACVR1, ACVR1B, ADGRL4, AFF2, AHI1, AKT1, ALK, AMPD1, ANKZF1, APC, APOBR, AR, ARAF, ARHGAP28, ARHGAP33, ARID1A, ARID2, ARID3A, ARIH1, ARL16, ASF1B, ATM, ATP6V1B2, B2M, BAG4, BCL2L12, BNC2, BRAF, BRCA1, BRCA2, BRD7, BRINP1, C3orf70, C6, CANT1, CCND1, CCT8, CDH1, CDK4, CDKN1B, CDKN2A, CDKN2B, CELSR1, CEP63, CEP89, CFAP20, CFAP44, CFAP90, CHD1, CHD3, CHEK2, CHIT1, CHST12, CIZ1, CLEC14A, CNOT9, COBL, CR1, CRB1, CREBBP, CRNKL1, CSPG5, CTCF, CTNNB1, CYP2C8, CYP4A11, CYP7B1, DCAF13, DDR2, DDX28, DHRS4, DICER1, DNAH9, DNAJB1, DNMT3A, DTD2, DUSP16, EBF2, EGFR, EHMT1, ELOC, EP300, ERBB2, ERBB3, ESR1, EVPL, EYA4, EZH2, FANCA, FANCG, FANK1, FBXW7, FGFR1, FGFR2, FGFR3, FLT3, FOXA1, FRMD4B, FRMD6, FZD10, GATA3, GNA11, GNAQ, GNAS, GPRIN2, H3-3A, H3C2, H3C3, HDAC2, HEXD, HNMT, HOOK2, HOXB2, HRAS, HSD11B1, IDH1, IDH2, IGF2, IL7R, ING1, INMT, INPPL1, INTS12, KAT8, KCNH5, KCNJ12, KCNJ8, KCNQ5, KDM6A, KIF26B, KIT, KLF5, KNSTRN, KRAS, LAMC1, LCE1A, LCE1F, LENG8, LRP1, LRP5, LRRC71, LSM14A, LTN1, MAGEC1, MAGI2, MAGOH, MAP2K1, MAP2K2, MAP3K1, MAPK1, MAPK7, MAX, MED12, MED28, MEF2A, MET, METTL14, MICA, MLH1, MLH3, MSH2, MSH3, MSH6, MTOR, MXRA5, MYC, MYCN, MYD88, MYO18A, MYO18B, MYO9A, MYT1L, NAP1L3, NCR1, NFE2L2, NFIC, NHS, NKX3-1, NOL4, NOTCH2, NPAS1, NRAS, NT5C3A, NUP93, OBP2B, OVGP1, OXA1L, PACS2, PALB2, PANK3, PARP1, PASD1, PCBP1, PCDHA10, PCED1B, PCMTD1, PCSK5, PDHA1, PIK3CA, PIK3CB, PIK3R1, PLCB3, PMS2, PNLIPRP3, PODXL, POLE, POM121, PPP2R1A, PPP6C, PROCR, PRSS27, PSG4, PTEN, PTN, PTPN11, PUM3, RAC1, RAD51B, RAD51C, RAF1, RARA, RB1, RBM39, RELCH, RHEB, RHOA, RIMS1, RIMS2, RINT1, RIPPLY2, RPL10L, RRAS2, RSBN1L, RTKN2, RUNX1, RXRA, S100A3, S100A8, SEMA4B, SF3B1, SHB, SHROOM1, SLC16A13, SLC27A5, SLC4A11, SMAD2, SMAD4, SMARCA4, SNRPD3, SOS1, SPOP, SPTA1, SSBP3, STAT3, SWI5, SYT13, TACC3, TARBP2, TBL1XR1, TBX2, TBX3, TCF20, TENT5D, TGFBR2, TGFBRAP1, THBD, THRA, THSD7B, TMEM131, TMEM147, TMEM200C, TOP2B, TP53, TPSD1, TPTE2, TRIM65, TROAP, TRUB1, TSC22D2, TUBGCP4, TUBGCP6, U2AF1, UBE2D3, UBXN11, UCHL1, VHL, VPS37B, WDR73, WHR1, XPO1, XPO6, ZBTB16, ZBTB7A, ZHX3, ZMYM3, ZNF516, ZNF623, ZNF649

Column: 13073_2018_595_MOESM2_ESM.xlsx-CP_design_targeted_regions-GENE
Caption: Supplemental methods. In brief, mPC patients were recruited in an all-comer cohort (n = **2**)  Table S1. Detailed overview of the capture designs and targeted regions. (XLSX 974 kb)
Genes (325): ABCB1, ABCC10, ABCC2, ABCC4, ABCG2, ABTB3, ACADS, ACP6, ACSBG2, ACVR1, ACVR1B, ADGRL4, AHI1, AKT1, ALK, AMPD1, ANKZF1, APC, APOBR, AR, ARAF, ARHGAP28, ARHGAP33, ARID1A, ARID2, ARID3A, ARIH1, ARL16, ASF1B, ATM, ATP6V1B2, B2M, BAG4, BCL2L12, BNC2, BRAF, BRCA1, BRCA2, BRD7, BRINP1, C3orf70, C6, CANT1, CCND1, CCT8, CDH1, CDK12, CDK4, CDKN1B, CDKN2A, CDKN2B, CELSR1, CEP63, CEP89, CFAP20, CFAP44, CFAP90, CHD1, CHD3, CHEK2, CHIT1, CHST12, CIZ1, CLEC14A, CNOT9, COBL, CR1, CRB1, CREBBP, CRNKL1, CSPG5, CTNNB1, CYP1B1, CYP2C19, CYP2C8, CYP2D6, CYP3A4, CYP3A5, CYP4A11, CYP7B1, DCAF13, DDX28, DHRS4, DICER1, DNAH9, DNAJB1, DNMT3A, DPYD, DTD2, DUSP16, EBF2, EGFR, EHMT1, ELOC, EP300, ERBB2, ERBB3, ERCC2, ESR1, ESR2, EVPL, EYA4, EZH2, FANCA, FANCG, FANK1, FBXW7, FCGR2A, FCGR3A, FGFR1, FGFR2, FGFR3, FGFR4, FLT3, FOXA1, FRMD4B, FRMD6, FZD10, GNA11, GNAQ, GNAS, GPRIN2, GSTP1, H3-3A, H3C2, H3C3, HDAC2, HEXD, HNMT, HOOK2, HOXB2, HRAS, HSD11B1, HSD3B1, IDH1, IDH2, IL7R, ING1, INMT, INPPL1, INTS12, ITPA, KAT8, KCNH5, KCNJ12, KCNJ8, KCNQ5, KDM6A, KIF26B, KIT, KLF5, KNSTRN, KRAS, LAMC1, LCE1A, LCE1F, LENG8, LRP1, LRP2, LRP5, LRRC71, LSM14A, LTN1, MAGEC1, MAGI2, MAGOH, MAN1B1, MAP2K1, MAP2K2, MAPK1, MAPK7, MAX, MED12, MED28, MEF2A, METTL14, MICA, MLH1, MLH3, MSH2, MSH3, MSH6, MTHFR, MTOR, MXRA5, MYC, MYCN, MYD88, MYO18A, MYO18B, MYO9A, MYT1L, NAP1L3, NCR1, NFE2L2, NFIC, NHS, NKX3-1, NOL4, NOTCH2, NPAS1, NQO1, NRAS, NRP2, NT5C3A, NUP93, OBP2B, OVGP1, OXA1L, PACS2, PANK3, PARP1, PASD1, PCBP1, PCDHA10, PCED1B, PCMTD1, PCSK5, PDHA1, PIK3CA, PIK3CB, PIK3R1, PLCB3, PMS2, PNLIPRP3, PODXL, POLE, POM121, PPP2R1A, PPP2R2A, PPP6C, PROCR, PRSS27, PSG4, PTEN, PTN, PTPN11, PUM3, RAC1, RAF1, RARA, RB1, RBM39, RELCH, RHEB, RHOA, RIMS1, RIMS2, RINT1, RIPPLY2, RPL10L, RRAS2, RSBN1L, RTKN2, RXRA, S100A3, S100A8, SEMA4B, SF3B1, SHB, SHROOM1, SLC16A13, SLC19A1, SLC22A2, SLC27A5, SLC4A11, SLCO1B3, SMAD2, SMAD4, SMARCA4, SNRPD3, SOD2, SOS1, SPOP, SPTA1, SSBP3, STAT3, SULT1A1, SWI5, SYT13, SZRD1, TACC3, TARBP2, TBX2, TCF20, TENT5D, TGFBR2, TGFBRAP1, THBD, THRA, THSD7B, TMEM131, TMEM147, TMEM200C, TOP2B, TP53, TPMT, TPSD1, TPTE2, TRIM65, TROAP, TRUB1, TSC22D2, TUBGCP4, TUBGCP6, TYMS, U2AF1, UBE2D3, UBXN11, UCHL1, UGT1A1, UMPS, VHL, VPS37B, WDR73, WHR1, XPO1, XPO6, ZBTB16, ZBTB7A, ZHX3, ZMYM3, ZNF516, ZNF623, ZNF649

Column: 13073_2018_595_MOESM8_ESM.xlsx-Somatic_mutations-Symbol
Caption: generated through chained structural rearrangements. Chained events cause the majority of TMPRSS2-ERG gene fusions [4**8**]  Table S6. Somatic and germline alterations. (XLSX 141 kb)
Genes (143): ACVR1, ADGRL4, AHI1, AKT1, APC, APOBR, AR, ARID1A, ARID3A, ARSK, ASF1B, ATM, BCAS1, BCL2L12, BNC2, BRAF, BRCA1, BRCA2, CACNA2D1, CASP5, CCND1, CDK12, CDK4, CDKN1B, CDKN2A, CDKN2B, CFAP90, CHD1, CHD3, CHEK2, CLEC14A, CNOT9, COBL, COL15A1, CTNNB1, CYP2C8, CYP2D6, DICER1, DNMT3A, DOK6, DPY19L4, DPYD, DTD2, EFCAB6, ERBB2, ERBB3, EVPL, EYA4, FANCA, FANK1, FCGR3A, FGFR3, FOXA1, FRAS1, GNAS, GPRIN2, GUF1, H3C3, HDAC2, HEXD, HRAS, IDH1, IL7R, INTS12, ITPA, KCNH5, KDM3A, KDM6A, KRAS, LENG8, LPAR6, LRP1, LRRK2, MAP2K1, MAP2K2, MAPK7, MAX, MED12, MED28, MET, METTL9, MLH1, MLH3, MSH2, MSH3, MSH6, MXRA5, MYC, MYD88, NF1, NF2, NFXL1, NIPBL, NKX3-1, NOTCH2, NR5A2, OXA1L, PALB2, PANK3, PARP8, PASD1, PCDHA10, PIBF1, PIK3CA, PIK3R1, PLCB3, PMS2, PPP1R36, PPP2R1A, PPP2R2A, PRELID3B, PRSS27, PTEN, PTPRD, RARA, RB1, RIPPLY2, RXRA, SERTAD4, SF3B1, SHROOM1, SMAD4, SOD2, SPOP, SPTA1, STRN3, TACC3, TARBP2, TCEANC, TMEM131, TMEM200C, TOP2B, TP53, TPSD1, TRIM65, TRUB1, U2AF1, UBXN11, WHR1, XPO4, XPO6, ZBTB7A, ZMYM3

Column: 13073_2018_595_MOESM8_ESM.xlsx-Structural_variation-Symbol
Caption: generated through chained structural rearrangements. Chained events cause the majority of TMPRSS2-ERG gene fusions [4**8**]  Table S6. Somatic and germline alterations. (XLSX 141 kb)
Genes (8): ATM, BRCA1, BRCA2, ERG, PTEN, RB1, TMPRSS2, TP53

Column: 13073_2018_595_MOESM8_ESM.xlsx-Deletions-Symbol
Caption: generated through chained structural rearrangements. Chained events cause the majority of TMPRSS2-ERG gene fusions [4**8**]  Table S6. Somatic and germline alterations. (XLSX 141 kb)
Genes (6): BRCA2, FANCA, HDAC2, PTEN, RB1, TMPRSS2
